Paper: PMC9886283 (part 157 of 238)
Gene lists read by software from the paper's tables and supplementary files (Rummagene). Names were converted to human gene symbols, whatever the organism studied; row order is not kept.

Column: Table1.XLSX-target_module_dn_symbol-Unnamed_113
Caption: Click here for additional data file
Genes (2456): AAAS AACS AARS1 ABCA6 ABCB1 ABCB6 ABCC1 ABCC8 ABCC9 ABCG1 ABCG2 ABCG4 ABHD5 ABHD8 ABI1 ACACA ACAN ACBD3 ACD ACKR3 ACKR4 ACLY ACO1 ACOT9 ACP3 ACSF2 ACTL6A ACTN1 ACTN3 ACTN4 ACTR1A ACTR1B ACTR6 ACVRL1 ACYP1 ADAM30 ADAP1 ADAP2 ADARB2 ADCY3 ADCY6 ADGRF5 ADH1B ADI1 ADM ADSL AEBP1 AEN AFF1 AFG2B AFG3L2 AGBL5 AGFG1 AGFG2 AGGF1 AGPS AHI1 AHSA1 AIM2 AIMP1 AJAP1 AK1 AK2 AKAP10 AKAP5 AKAP8 AKIP1 AKIRIN1 AKR1A1 AKR1B1 AKR1B10 AKR7A2 AKR7A3 AKT1 AKT3 ALAS1 ALDH1B1 ALDH3B1 ALDOA ALG3 ALG6 AMD1 AMDHD2 AMIGO2 AMOT ANAPC2 ANG ANGEL1 ANGPTL7 ANKHD1 ANKMY1 ANKRD26 ANKRD27 ANKRD36 ANKRD46 ANO2 ANP32A ANP32B ANXA1 ANXA2 ANXA4 ANXA5 ANXA6 ANXA7 AP3B2 AP3S1 APAF1 APBB1 APEH APEX1 APEX2 APH1A APIP APRT AQP1 AQP3 AQP7 ARAP3 ARCN1 AREL1 ARF5 ARF6 ARFIP2 ARHGEF11 ARHGEF15 ARHGEF16 ARHGEF4 ARHGEF6 ARHGEF9 ARID4A ARID5B ARIH2 ARL1 ARL2 ARL4C ARL6IP1 ARL6IP4 ARL6IP5 ARL8B ARMCX1 ARMH3 ARNT ARNT2 ARPC1B ARPC3 ARPC4 ARPC5L ARPP19 ARPP21 ARSB ART4 ASB1 ASB7 ASB8 ASB9 ASF1B ASIC1 ASMTL ASPHD1 ASPM ASPN ASPSCR1 ASS1 ASTN1 ASXL1 ATF1 ATF6 ATF7IP2 ATG2B ATG4B ATG7 ATMIN ATN1 ATOX1 ATP13A2 ATP5F1C ATP5F1E ATP5IF1 ATP5MF ATP5MJ ATP6AP1 ATP6V0B ATP6V1B2 ATP6V1D ATP7A ATP9A ATRNL1 ATXN10 ATXN2L AURKA AURKAIP1 AZGP1 AZI2 B3GALNT1 B3GALT4 B3GNT2 B3GNT4 B4GALNT1 B4GALT3 B4GAT1 B9D1 B9D2 BAG2 BAG3 BAG5 BANK1 BARD1 BAZ1A BBC3 BCAM BCAS2 BCAT2 BCL11A BCL2L11 BCL3 BCL7A BCL9 BECN1 BEGAIN BEST1 BFSP1 BICDL1 BIK BIN2 BIRC5 BLCAP BLMH BLVRA BLZF1 BMP1 BMP2 BMP2K BMPR1A BMS1 BNC1 BNIP3L BPHL BPTF BRAF BRCA1 BRD3 BRD4 BRD7 BRF1 BRIX1 BRMS1 BRWD1 BSN BST1 BTBD1 BUB1B BUB3 BZW1 C10orf88 C11orf24 C19orf53 C1QBP C1orf174 C1orf21 C2CD2L C2CD5 C4BPA C5AR1 C8orf33 CA4 CA5B CA9 CACFD1 CACNA1C CACNA1I CACNA2D1 CACNB2 CACNB3 CACYBP CADM3 CALCOCO1 CALR CALU CAMK2N1 CAMK4 CAMSAP2 CANT1 CAPNS1 CAPZB CARF CASC3 CASP10 CASP3 CASP4 CASP8 CASP9 CASS4 CAST CAVIN3 CBLC CBLN1 CBX5 CBX6 CCDC121 CCDC181 CCDC186 CCDC25 CCDC28B CCDC51 CCDC59 CCDC6 CCDC81 CCDC85B CCDC86 CCIN CCK CCKBR CCN5 CCNB2 CCND1 CCND3 CCNI CCNJL CCPG1 CCR4 CCRL2 CCS CCT2 CCT4 CCT5 CCT7 CD151 CD164 CD1D CD226 CD300A CD320 CD37 CD44 CD59 CD81 CD84 CD8A CD9 CDADC1 CDC123 CDC14A CDC20 CDC25A CDC42 CDC42BPA CDC42BPB CDC42SE1 CDC6 CDCA3 CDCA4 CDCA8 CDH10 CDH8 CDK20 CDK2AP2 CDK4 CDK5 CDK6 CDK9 CDR2 CDR2L CEBPB CEBPD CEMIP2 CENPA CENPB CENPM CENPN CENPT CENPU CEP135 CEP164 CEP170B CEP192 CEP350 CEP43 CEP70 CEP72 CETN3 CFH CHAC1 CHCHD2 CHCHD3 CHEK2 CHGA CHI3L2 CHMP4A CHMP5 CHORDC1 CHPF CHST11 CHSY1 CIC CIDEC CIRBP CISH CIT CIZ1 CKS2 CLASP1 CLCA4 CLCC1 CLCN5 CLEC10A CLEC16A CLEC2D CLIC4 CLIC5 CLINT1 CLN3 CLN8 CLSTN1 CLTC CLUH CMA1 CMC2 CMKLR1 CNDP2 CNIH1 CNIH3 CNNM2 CNNM3 CNOT7 CNP CNPY2 CNR2 CNTN1 CNTN2 COASY COBLL1 COG5 COL13A1 COL3A1 COL5A2 COL6A1 COL6A3 COL8A2 COL9A1 COL9A3 COLEC12 COLGALT1 COMMD4 COMMD9 COPB2 COPE COPS3 COPS6 COPS7A CORO1C COTL1 COX11 COX17 COX5A COX8A CPE CPED1 CPLANE1 CPNE1 CPQ CPSF6 CRABP2 CRADD CREBBP CRELD1 CRIP2 CRISP2 CRK CRLF3 CROCC CROT CRTC3 CRY1 CRYBG2 CRYZ CS CSE1L CSF1 CSK CSNK1D CSNK1G1 CSPG4 CSPG5 CSPP1 CST3 CSTF2 CTBS CTDNEP1 CTH CTIF CTNND1 CTSD CTSK CUEDC1 CUEDC2 CUL4B CUX1 CWH43 CXCL10 CXCL9 CXXC1 CXXC4 CYB5R1 CYB5R3 CYBA CYBB CYC1 CYCS CYFIP2 CYP19A1 CYP2D6 CYP2E1 CYP39A1 CYP46A1 CYP4B1 CYP7A1 CYREN DAG1 DAPK3 DAPP1 DBF4B DBT DCAF10 DCAF11 DCAF15 DCBLD2 DCLK2 DCPS DCTN4 DCTN5 DCTPP1 DCX DDAH1 DDB1 DDIT4 DDR2 DDX1 DDX18 DDX23 DDX24 DDX39A DDX42 DDX43 DDX5 DDX50 DECR1 DECR2 DEGS1 DENND1B DENND3 DENND4B DENND6B DERA DFFA DFFB DGCR2 DGCR8 DGKD DHCR24 DHPS DHX16 DHX30 DHX35 DHX57 DIP2A DIP2C DIPK1A DKC1 DKK3 DLC1 DLD DLG3 DLGAP1 DLGAP5 DMD DMPK DNAH7 DNAI7 DNAJA3 DNAJB1 DNAJB4 DNAJC10 DNAJC11 DNAJC2 DNAJC22 DNAJC9 DNASE1 DNM1 DNMT1 DOCK10 DOK3 DONSON DPF2 DPF3 DPH2 DPH5 DPY19L1 DPYSL2 DR1 DRAP1 DRC9 DSC2 DSCC1 DTX3 DTYMK DUS1L DUSP1 DUSP11 DUSP26 DUSP3 DUT DYM DYNC1I1 DYNC1I2 DYNLT1 DYNLT3 E2F4 E2F8 E4F1 EBI3 EBNA1BP2 EBP ECHDC2 ECHS1 ECI2 ECPAS ECSIT ECT2 EDA EDAR EDEM2 EDF1 EDN1 EEF1A1 EEF1B2 EEF1D EEIG1 EFCAB14 EFS EGLN1 EGLN3 EHBP1 EHD1 EHMT1 EIF1 EIF2AK1 EIF2B1 EIF2D EIF2S2 EIF3A EIF3I EIF3K EIF4A1 EIF4EBP1 EIF5 EIF5A2 EIF6 ELAVL1 ELAVL4 ELF1 ELF5 ELK1 ELOB ELOVL5 ELOVL6 EMC2 EMC8 EMC9 EML4 EMSY EN1 ENDOG ENO1 ENOPH1 ENTR1 ENTREP2 ENY2 EP400 EPB41L2 EPB41L4A EPB41L5 EPHA4 EPHB1 EPN3 EPPK1 EPRS1 EPS8 ERAL1 ERC2 ERCC2 ERCC6L ERG ERG28 ERGIC3 ERH ERI2 ERICH1 ERO1A ERP29 ESPL1 ETFA ETFB ETS1 ETV4 ETV6 EVPL EXO1 EXOSC2 EXOSC4 EXOSC7 EXT1 EZH2 F2R F2RL1 FABP5 FADS1 FAM110B FAM110D FAM117A FAM120A FAM216A FAM3A FAM53C FANCL FARSA FAS FASTK FASTKD4 FAU FBLN1 FBXL6 FBXO21 FBXO28 FBXO5 FBXO7 FCHSD2 FDFT1 FDPS FEN1 FGD1 FGD2 FGF14 FGF2 FGF5 FGFR2 FGGY FGL2 FGR FHL2 FHOD3 FIBP FILIP1L FKBP10 FKBP11 FKBP14 FKBP1A FKBP5 FKRP FKTN FLCN FLOT2 FLT1 FLVCR2 FMNL1 FMO2 FMO3 FN3KRP FOLR3 FOXA1 FOXC1 FOXC2 FOXI1 FOXN1 FOXO3 FPGS FPR3 FRAT2 FRMPD4 FRS3 FRZB FSCN1 FSTL1 FTH1 FTL FTSJ1 FUT2 FUT8 FXR2 FZD9 GAB1 GABBR2 GABPA GABRA4 GABRD GABRG3 GADD45GIP1 GALK2 GAN GANAB GAS6 GASK1B GATD3 GBP2 GCH1 GCLM GDF10 GDF11 GDI2 GDPD3 GEMIN2 GEMIN4 GET1 GFPT2 GFUS GGA1 GGCX GGNBP2 GGT5 GID4 GINS1 GIPC1 GIPC2 GJA1 GJC2 GLB1 GLMN GLO1 GLOD4 GLT8D1 GMCL1 GMPPA GNA12 GNAI2 GNAS GNB1 GNB5 GNG12 GNG13 GNL3 GNPDA1 GNS GOLGA2 GOLGA7 GOLGB1 GOLPH3L GOLT1B GOT2 GPAA1 GPATCH2L GPATCH8 GPC4 GPHN GPM6B GPNMB GPR132 GPR143 GPR153 GPR162 GPR85 GPRC5B GPS1 GPX1 GPX4 GRB2 GRB7 GREB1L GRIA4 GRIK4 GRIN1 GRM5 GRP GRPEL1 GRTP1 GRWD1 GSDMB GSR GSS GSTK1 GSTP1 GTF2E2 GTF2H5 GTF3C2 GTPBP8 GTSE1 GUCY1B1 GYS1 GZMA GZMH H1-2 H2AC18 H2AX H2BC5 H2BC9 H6PD HAPLN2 HARS2 HCCS HCLS1 HDAC1 HDAC2 HDAC3 HDAC6 HDC HDDC2 HEATR3 HEATR6 HECTD3 HELZ HEMK1 HEMK2 HERC4 HERC5 HGSNAT HIBCH HIF1A HILPDA HINT1 HJURP HK2 HLA-C HLA-DMA HLA-F HMG20A HMG20B HMGB1 HMGCL HMGCS1 HMMR HNRNPA0 HNRNPA1 HNRNPAB HNRNPC HNRNPD HNRNPDL HNRNPR HOOK2 HOXA2 HOXB2 HOXB5 HOXC13 HOXD3 HPCA HPGDS HPRT1 HPS6 HSBP1 HSD17B11 HSF2 HSF4 HSP90AA1 HSP90B1 HSPA13 HSPA4L HSPA8 HSPB1 HSPB3 HSPB7 HSPD1 HSPE1 HTATIP2 HTATSF1 HTR1E HTR2A HYAL1 IARS1 IARS2 IBTK ICA1 ICAM3 ID1 IDH2 IDH3B IDI1 IDUA IFNAR1 IFT122 IFT38 IFT46 IFT74 IGBP1 IGF1R IGF2BP2 IGFBP6 IGSF9B IKBKB IL10RA IL10RB IL13RA1 IL15RA IL1A IL1R2 IL1RAPL1 IL20RA IL21R IL36R IL6ST ILK IMP3 IMPA1 IMPA2 IMPACT IMPDH2 INKA2 INPP1 INPP4A INPP5F INSIG1 INSL3 INSM1 INTS14 INTS15 INTS6 INTS7 IPO5 IQCE IQSEC2 IRAK1 ISCA1 ISCU ITGA2 ITGA4 ITGA6 ITGAE ITGB1 ITGB1BP2 ITGB5 ITPR1 ITPR2 ITPR3 IVNS1ABP IZUMO4 JADE1 JAG1 JAK3 JMJD6 JPH2 JPT1 JUN JUP KALRN KANK3 KAT7 KAZALD1 KBTBD4 KCNA5 KCNB1 KCNC1 KCNJ2 KCNJ6 KCNK10 KCNK3 KCNMB1 KCNN3 KCNS3 KCNV1 KCTD13 KCTD17 KDELR2 KDM1A KDM3A KDM4B KDM7A KDSR KEAP1 KHDC4 KHDRBS1 KIAA0040 KIAA0232 KIAA0586 KIDINS220 KIF14 KIF15 KIF17 KIF18B KIF1C KIF20A KIF21B KIF22 KIF23 KIF2A KIF2C KIF3B KIF3C KIFC1 KLF10 KLF3 KLF8 KLHL25 KLHL26 KLKB1 KNOP1 KPNA2 KPNA3 KPNA4 KRCC1 KRT18 KRT32 KRT37 KRT5 KRT75 KTN1 LAMA5 LAMB4 LAMC1 LAMP2 LAMTOR5 LANCL1 LAP3 LARP1 LARP4 LARS1 LASP1 LAT2 LBR LCAT LCOR LDHB LDLR LEP LFNG LGALS4 LGALSL LGMN LHCGR LHX6 LIAS LIG1 LILRA5 LILRB1 LILRB3 LIMK2 LIN7A LIPA LMBR1L LMBRD1 LMNB1 LMO3 LMOD1 LONP1 LPAR6 LPCAT3 LPGAT1 LPXN LRBA LRIF1 LRIG2 LRP10 LRRC2 LRRC41 LRRC59 LRRK1 LRRN2 LRRTM4 LSM1 LSM14A LSM2 LSM3 LSM4 LSM5 LSM6 LSM7 LSM8 LYPLA1 LYRM1 LYRM4 LZTR1 MACF1 MAD2L1BP MAFB MAFG MAG MAGED1 MAGEL2 MAK MAML1 MAN1A1 MAN1C1 MAN2B1 MAN2B2 MAN2C1 MANBA MAP2 MAP2K2 MAP2K5 MAP4 MAP4K4 MAP4K5 MAPK13 MAPK14 MAPK7 MAPK8 MAPK8IP2 MAPRE1 MAPRE3 MARCKS MARCKSL1 MARK1 MAST2 MAST3 MAT2A MAU2 MBNL1 MBOAT7 MBTD1 MCL1 MCM2 MCM3 MCM6 MCOLN3 MCPH1 MCTP1 MCTS1 MDH1 MDK ME1 MEAF6 MEAK7 MED1 MED22 MED24 MED28 MED6 MED8 MED9 MEF2A MELK MEOX1 MEST METAP1 METRN METTL25B MFAP3 MFAP4 MFF MFSD6 MGAT3 MGLL MGMT MGP MGST2 MID1IP1 MID2 MIEF1 MIER2 MIF MIIP MILR1 MINDY2 MINK1 MIPEP MKLN1 MKRN2 MLC1 MLEC MMD MMP16 MMP19 MMP2 MMP28 MMS19 MOAP1 MOB3B MORF4L1 MOSPD1 MPC2 MPHOSPH6 MPI MPST MPZL1 MRE11 MRFAP1L1 MRM1 MRM3 MRPL12 MRPL16 MRPL19 MRPL20 MRPL23 MRPL3 MRPL40 MRPL9 MRPS12 MRPS16 MRPS2 MRPS30 MRPS33 MRPS34 MRPS35 MRPS7 MRS2 MS4A2 MSANTD2 MSH2 MSH6 MTA1 MTAP MTCH2 MTCL1 MTG1 MTHFD1 MTHFD2 MTHFD2L MTHFS MTMR2 MTNAP1 MTSS1 MUL1 MUS81 MVK MVP MX2 MXRA5 MXRA7 MYBL2 MYBPC3 MYC MYCBP MYCT1 MYD88 MYDGF MYH10 MYL12B MYO15B MYO16 MYO1C MYO1F MYO9A MYT1L N4BP2L1 N4BP3 NAA10 NAA15 NAALAD2 NABP1 NACA NACAD NALF2 NAP1L1 NAPA NAT1 NAT10 NAT9 NAXD NBN NCALD NCAN NCAPH NCAPH2 NCBP1 NCK2 NCLN NCOA2 NCOA4 NCOA6 NCR3 NCS1 NDOR1 NDRG1 NDRG3 NDUFA1 NDUFA10 NDUFA5 NDUFA6 NDUFAF1 NDUFAF4 NDUFB1 NDUFB3 NDUFS6 NDUFS7 NDUFS8 NEB NECAP1 NECTIN1 NEIL3 NEK9 NELFCD NENF NEU3 NEURL1 NEUROD2 NF1 NFE2 NFIC NFIL3 NFKBIL1 NFU1 NFX1 NFYB NGDN NGF NHP2 NIP7 NIPA2 NIPSNAP1 NIPSNAP2 NIT1 NIT2 NKX3-1 NLGN1 NME4 NME7 NMRK1 NOD1 NOD2 NOL3 NONO NOP56 NOTCH2 NPC1 NPDC1 NPEPPS NPLOC4 NPM1 NPM3 NPRL3 NPTX2 NPY NR0B2 NR1H3 NR2E1 NR2F6 NR4A3 NRDC NRDE2 NRG1 NRIP1 NRSN2 NRXN2 NRXN3 NSD2 NSD3 NSG1 NSL1 NSMCE4A NSMF NTAN1 NTSR2 NUBP2 NUCLEOLIN NUDCD3 NUDT1 NUDT2 NUDT3 NUDT4 NUMB NUP107 NUP188 NUP214 NUP37 NUP43 NUP50 NUP54 NUP62 NUP85 NUP88 NUSAP1 NVL NXPH3 NXPH4 NXT1 OAS1 OAT OCEL1 OGDHL OGG1 OIP5 OLFML2A OMG OPN3 OPTN OR10H3 OR12D2 ORC1 ORC2 ORC4 ORMDL2 OSBP OSBP2 OSBPL3 OSGEP OTUD4 OXSM OXTR P2RY1 P2RY10 P3H1 P3H3 P4HB PAAF1 PAF1 PAFAH1B3 PAICS PAK4 PALLD PAOX PAPOLG PAPPA PARG PARN PARP11 PARP2 PATZ1 PAX5 PAXBP1 PBLD PCBD1 PCBP2 PCBP4 PCCA PCDH17 PCDHA9 PCGF2 PCIF1 PCLAF PCLO PCNA PCNP PCNT PCSK5 PCSK6 PCTP PCYOX1 PCYOX1L PCYT1B PDE1B PDE3A PDE5A PDE8A PDGFRA PDGFRL PDHB PDHX PDLIM1 PDLIM2 PDPR PDS5A PDSS1 PDXK PEA15 PEBP1 PEF1 PEG10 PEMT PEX26 PFAS PFKFB1 PFKL PFKP PFN1 PGAM1 PGAP1 PGAP3 PGAP6 PGM1 PGM3 PGRMC1 PHB1 PHC3 PHF20L1 PHF24 PHF3 PHF8 PHGDH PHKA2 PHKB PHLDA2 PHTF2 PHYH PHYHIP PICALM PID1 PIK3CA PIK3CG PIK3R4 PIKFYVE PIN1 PIN4 PIP4K2A PIP4K2B PITRM1 PJA2 PKM PKMYT1 PKN1 PLA2G12A PLA2G4A PLCB3 PLCG1 PLCH2 PLEC PLEKHA4 PLEKHA5 PLEKHF2 PLEKHO2 PLIN2 PLIN3 PLK1 PLOD3 PLPP2 PLSCR4 PLVAP PLXNB1 PLXNB3 PMF1 PMM2 PMPCB PMS1 PNKP PNMA1 PNP PNPLA2 PNPLA4 PNRC1 POFUT1 POGLUT1 POLA1 POLDIP2 POLE2 POLL POLR2A POLR2C POLR2E POLR2G POLR2I POLR2J POLR3D POMGNT1 POMT1 POP5 POP7 PPARA PPAT PPDPF PPFIA3 PPFIA4 PPFIBP2 PPIA PPIF PPIH PPM1E PPM1G PPP1CA PPP1R14B PPP1R16B PPP1R3A PPP1R3C PPP1R8 PPP2R1B PPP2R3C PPP2R5E PPRC1 PRAF2 PRC1 PRCP PRDM13 PRDM2 PRDM4 PRDX1 PRELID3A PRG4 PRKAB2 PRKACA PRKAG2 PRKCD PRKCG PRKRIP1 PRMT1 PRMT5 PROCR PRPF19 PRPF39 PRPF4 PRPF6 PRPF8 PRPH2 PRPS2 PRR3 PRR7 PRRC1 PRRC2B PRRG2 PRRG4 PRRX1 PRSS12 PRSS22 PRX PSAT1 PSKH1 PSMA3 PSMA4 PSMA7 PSMB3 PSMB4 PSMB6 PSMB8 PSMD1 PSMD13 PSMD14 PSMD2 PSMD3 PSMD4 PSMD6 PSMD9 PSME2 PSME3 PSMG1 PSRC1 PTBP1 PTBP3 PTDSS1 PTEN PTER PTGIR PTH1R PTMS PTOV1 PTP4A3 PTPN12 PTPN21 PTPN9 PTPRH PTPRK PTPRN PTPRO PUDP PUM1 PUM3 PUS1 PWP1 PXDN PYGL QRSL1 QSER1 RAB11FIP5 RAB1B RAB22A RAB25 RAB33A RAB33B RAB36 RAB4A RAB5A RABAC1 RABEPK RABGGTB RABIF RAD51B RAD51C RAD54L RADX RAE1 RALGAPB RALGPS2 RAMP2 RAN RANBP1 RANBP6 RAP1GDS1 RAPGEF5 RAPSN RARB RARRES1 RASA2 RASAL1 RASSF7 RB1 RBBP5 RBBP8 RBL2 RBM14 RBM15 RBM3 RBM34 RBM41 RBM42 RBMX RBPMS RCL1 RCN2 RDH11 REEP4 RELA RER1 RERGL REST RETREG3 RFC1 RFC3 RFC5 RFK RFPL2 RFTN1 RFX3 RGCC RGP1 RGS20 RGS4 RHBDD3 RHBDF1 RHBDL1 RHCE RHOBTB1 RHOC RHOF RHOG RHOH RIC3 RIC8A RINT1 RLF RLN2 RMC1 RMND5B RNASEH2A RND3 RNF114 RNF115 RNF122 RNF170 RNF25 RNF4 RNF8 RNFT1 RNFT2 RNMT RNPEP RNPS1 RO60 ROBO3 ROBO4 RPA1 RPAP1 RPAP2 RPH3AL RPIA RPL11 RPL14 RPL18 RPL19 RPL26L1 RPL28 RPL3 RPL30 RPL31 RPL34 RPL35A RPL37 RPL37A RPL41 RPL5 RPL6 RPL7A RPL8 RPLP2 RPN1 RPN2 RPP40 RPS12 RPS14 RPS15A RPS16 RPS19 RPS20 RPS23 RPS24 RPS27 RPS27A RPS27L RPS29 RPS3A RPS4Y1 RPS6 RPS6KA5 RPS6KB2 RPS8 RPS9 RPSA RPUSD2 RRAGA RRP15 RRP1B RRP8 RRP9 RSAD1 RSL24D1 RTL8C RTN2 RTRAF RUBCN RUNDC3A RUNX1T1 RUSC2 RUVBL2 RWDD2B RXRG RYBP S100A10 S100A13 S100A6 S1PR1 S1PR5 SAC3D1 SACS SALL2 SAP18 SAR1A SARAF SAV1 SAYSD1 SBF1 SCAF8 SCAND1 SCD SCGB1D2 SCN4A SCNN1D SDAD1 SDHA SDHB SDHC SEC13 SEC23IP SEC24A SEC24B SEC61A1 SEC61G SECISBP2L SELENOW SEMA3B SEMA6A SEMA6B SEMA6C SERP1 SERPINA1 SERPINF1 SERPINH1 SETBP1 SETD2 SETD4 SETD5 SF3A2 SF3A3 SF3B2 SF3B5 SFN SFPQ SFXN1 SGCE SGF29 SGK2 SGPL1 SGPP1 SGSM2 SGSM3 SH2D3A SH3GL2 SH3GLB1 SH3PXD2A SHARPIN SHB SHCBP1 SHLD2 SHOC2 SIGLEC7 SIM1 SIRT5 SIVA1 SKIC8 SKP1 SKP2 SLAMF8 SLC12A5 SLC12A9 SLC14A1 SLC17A5 SLC20A1 SLC22A17 SLC23A2 SLC25A1 SLC25A23 SLC25A24 SLC25A28 SLC25A3 SLC25A38 SLC25A44 SLC29A3 SLC2A10 SLC2A11 SLC2A6 SLC34A2 SLC35B1 SLC35C1 SLC35F2 SLC38A1 SLC38A2 SLC4A3 SLC5A1 SLC6A15 SLC6A9 SLC7A1 SLC8A2 SLC9D1 SLCO2A1 SLF2 SLIRP SLK SMAD2 SMARCC1 SMARCD2 SMC2 SMC4 SMC6 SMG1 SMNDC1 SMPD3 SMS SMUG1 SMURF2 SNAI2 SNAPC1 SNAPC5 SND1 SNED1 SNF8 SNRNP40 SNRPA SNRPB SNRPB2 SNRPC SNRPE SNRPF SNRPG SNX13 SNX17 SNX27 SNX3 SNX7 SOAT1 SOCS7 SOD1 SORBS1 SORCS3 SORD SOS1 SOWAHC SOX13 SPAG5 SPATA20 SPATA7 SPATS2L SPEG SPIDR SPOCK3 SPON2 SPR SPRY4 SPTAN1 SPTBN1 SPTBN2 SPTBN4 SPTBN5 SPTLC2 SQSTM1 SRCAP SREBF1 SREBF2 SREK1 SRPK2 SRPRB SRRM2 SRSF10 SRSF11 SRSF3 SRSF6 SSPN SSR1 SSR2 SSRP1 ST13 ST18 ST8SIA3 ST8SIA5 STAC STAG1 STAP1 STARD5 STARD7 STAT3 STIMATE STK11 STK17B STK25 STMN1 STMN3 STOM STOML2 STON1 STRAP STUB1 STXBP2 STXBP5L SUB1 SULT1A2 SUN2 SUPT16H SUPT7L SUPV3L1 SV2A SYK SYNC SYNCRIP SYNGR1 SYNJ2BP SYNM SYPL1 TAC1 TACC3 TACO1 TACSTD2 TADA3 TAF10 TAF1A TAF1C TAF5L TALDO1 TARS1 TAS2R16 TASL TASOR TATDN2 TAX1BP1 TAX1BP3 TBC1D1 TBC1D30 TBC1D5 TBCE TBK1 TBL1X TBL1XR1 TBP TBX19 TBX21 TBX5 TBX6 TBXAS1 TCAF1 TCEAL4 TCF3 TCF7L1 TCN1 TCP11L1 TDG TDP1 TEF TEFM TENT4A TEP1 TERF1 TERF2 TERF2IP TES TESK1 TEX30 TFB2M TFDP1 TFIP11 TFPI TFPI2 TFPT TGFB1 TGFB1I1 TGFBI THAP10 THEMIS2 THOC2 THOC7 THTPA THY1 TIAM1 TIGAR TIMM10 TIMM50 TIMM8B TIMM9 TIPIN TK1 TKFC TLCD3A TLE1 TLE4 TLN1 TLN2 TLR1 TM2D3 TM7SF2 TM9SF3 TMA16 TMC5 TMED2 TMEM106B TMEM109 TMEM11 TMEM14B TMEM158 TMEM185B TMEM204 TMEM231 TMEM243 TMEM254 TMEM255A TMEM260 TMEM35A TMEM38B TMEM41B TMEM59L TMEM63A TMEM97 TMPO TMSB10 TMX1 TNFRSF17 TNFSF10 TNFSF12 TNFSF15 TNFSF9 TNIP1 TNNI3 TNPO3 TNS3 TOB1 TOGARAM1 TOMM22 TOMM34 TOMM70 TOP2A TOP2B TOX TP53 TP53BP2 TP53I3 TPD52L2 TPM1 TPRA1 TPRKB TPST2 TPX2 TRAIP TRAPPC2L TRAPPC3 TRAT1 TREM2 TRIAP1 TRIB3 TRIM15 TRIM28 TRIM3 TRIM31 TRIM32 TRIM36 TRIM45 TRIM5 TRIO TRIP10 TRIP13 TRIP6 TRMT1 TRMT13 TRMT61A TRO TROAP TRPM1 TRRAP TSEN34 TSKU TSLIG2 TSLIG3A TSNAXIP1 TSPAN12 TSPAN13 TSPAN14 TSPAN3 TSPAN4 TSPAN5 TSPAN6 TSPAN7 TSPO TSPYL4 TSR3 TTI1 TTK TTLL3 TTLL4 TTLL5 TUBA1A TUBA4A TUBA8 TUBB TUBB4A TUBB4B TUBB6 TUBD1 TUBG1 TUBGCP2 TUFT1 TUT4 TWF2 TXN2 TXNRD1 TXNRD2 TYMS UAP1 UBA52 UBAP2 UBAP2L UBE2A UBE2B UBE2C UBE2E1 UBE2L6 UBE2M UBE2Q1 UBE2S UBE2Z UBE3C UBL5 UBP1 UBR2 UBR5 UBR7 UBXN4 UCHL5 ULK1 UMPS UNC93B1 UPF3A UPF3B UQCR10 URB1 URB2 URM1 USP10 USP18 USP20 USP21 USP22 USP47 USP8 UTP18 UTP3 UXS1 UXT VAMP4 VAMP5 VAPA VAPB VBP1 VCL VDAC2 VDAC3 VGLL4 VIPR1 VKORC1 VNN1 VOPP1 VPS26A VPS26C VPS51 VPS54 VSNL1 VTN WAC WARS1 WDR1 WDR19 WDR43 WDR45B WDR59 WDR73 WDR82 WDTC1 WHRN WIPI2 WWC2 XPO1 YBX1 YIPF1 YPEL1 YTHDC1 YTHDF2 YWHAQ ZBED2 ZBP1 ZBTB11 ZBTB18 ZBTB22 ZBTB38 ZBTB48 ZBTB7B ZC3H11A ZC3H4 ZCCHC4 ZDHHC11 ZDHHC24 ZDHHC6 ZDHHC7 ZER1 ZFHX4 ZFP2 ZFP30 ZFP64 ZFP69B ZFYVE26 ZKSCAN3 ZKSCAN7 ZMAT4 ZMYND10 ZMYND8 ZNF10 ZNF112 ZNF117 ZNF133 ZNF135 ZNF146 ZNF154 ZNF16 ZNF174 ZNF175 ZNF219 ZNF224 ZNF225 ZNF235 ZNF264 ZNF273 ZNF32 ZNF350 ZNF365 ZNF395 ZNF428 ZNF432 ZNF440 ZNF451 ZNF468 ZNF473 ZNF532 ZNF623 ZNF667 ZNF669 ZNF675 ZNF7 ZNF750 ZNF76 ZNF768 ZNF79 ZNHIT3 ZSWIM1 ZWINT
